Gene lists read by software from the paper's tables and supplementary files (Rummagene). Names were converted to human gene symbols, whatever the organism studied; row order is not kept.

Genes (66): OSGEP, PMM2, WDR55, CAT, PABPC4, CD151, DYNLL1, COA5, FKBP9, E2F4, RFC2, POP4, EXOC7, HELZ, FIGNL1, DCXR, ZNF581, OSTF1, ADISSP, IGF2BP3, TOR1A, ELAVL2, BUB1, ATXN2, ZCCHC8, UCHL3, PTBP3, MSI2, TRIM32, VPS28, RSBN1, YIPF3, TSC2, TELO2, LARP4, BDH2, ACADVL, TPBG, ARF4, ZNF668, FUBP3, THOC6, PABPC1, RC3H2, LARP4B, PLCB3, ALDH9A1, ROBO1, MBNL1, OGFOD1, ALG13, TBC1D4, UPRT, ZC3HAV1L, RTKN, PITHD1, WIPI2, FAM177A1, GTF2H2, SNCA, MTMR3, C18orf21, SYNCRIP, MSI1, PUM2, COL6A1
Column: elife-37663-supp1.xlsx-Table_S3-Unnamed_2
Caption: WT muSOX expressing cells relative to the D219A mutant (Figure 1B, Table S1-2 in **Supplementary file 1**)  contains the following:

Genes (141): ZNF800, NEO1, DDX6, OMA1, SFXN2, GPRIN1, ATP2C1, PHLDB2, KIF20A, DPH2, NFAT5, LGALS3, DAD1, C19orf47, B3GAT3, ODF2, IFT88, GPN2, VWA8, PHC1, TSC1, H2AC20, SARM1, PABPC4, MARCKSL1, CCNY, PATL1, SLC25A52, DHRS2, PAG1, SCARB1, CETN2, TIMM10, MAGT1, HOMEZ, WIPI2, PTBP2, CDCA7L, LRCH3, GHITM, NHEJ1, TATDN2, KGD4, OSTC, PURB, EEPD1, HERC4, DNMT3B, VPS18, TPD52L1, GNAZ, AXIN1, USP42, PTGES2, TIMMDC1, AGPAT3, ENTR1, LSM14B, DCP1A, GNG5, RNF10, NEXN, MYCBP, RPN2, NEFL, SENP2, HTRA2, NDUFAF1, H1-6, RPN1, ADNP2, H1-5, NEFM, SIX4, CEP128, FAM177A1, DAAM1, LACTB, QPCTL, STT3B, POU3F2, H1-0, PHF8, MPV17, ACAD9, CCNL1, HIGD1A, APOO, EIF4ENIF1, RPL22L1, UPRT, POLR2F, LSM14A, GDAP1, CAMKV, MCM10, ZNF22, FAM91A1, COL6A1, ATF3, NUDCD2, SVIP, XPC, MYO1D, H1-3, CEP152, DDB2, NDUFV3, XRN1, CISD1, UQCC6, TMEM192, ACAD11, MTARC2, NDUFC1, CSTF2T, DDOST, INIP, INA, RLIG1, STAG1, PRKAR2B, SQSTM1, PAIP2, PARL, EYA3, NRM, MECOM, BAG1, EDC3, MLXIP, DPY19L1, RBM38, GAN, JUN, ZFHX4, TRIM32, ATP5MK, TMEM126B, ARMC10, TNRC6A
Column: elife-37663-supp1.xlsx-Table_S4-Unnamed_2
Caption: WT muSOX expressing cells relative to the D219A mutant (Figure 1B, Table S1-2 in **Supplementary file 1**)  contains the following:

Genes (149): TPM4, H2AX, PGM1, TPBG, ACSF2, CTSD, MRPL35, PRTFDC1, ALDH6A1, LSM7, DDOST, SDSL, DLD, CA2, NEK3, PYGL, APOL2, MGARP, RPN2, CCDC134, IFT20, RASSF8, HLTF, ATXN10, DTNA, VKORC1L1, POFUT2, DARS2, NDRG1, MAP7D2, ASNS, PABPC4, DNAJC2, ABHD14B, MRPS24, IBA57, SLC20A1, A2M, SLC29A1, ARV1, UPF1, STT3A, GOLGA1, MAGT1, ISCA1, NUDT5, ALDH1L2, CD46, NFATC2IP, UAP1L1, CNN2, OTUD4, MRPL53, NBN, BAG1, H2AC21, HIBADH, TMEM87A, MICU1, TBC1D13, HMGN2, MAGED1, PNPLA8, LGMN, ATP5F1E, GSTK1, FKBP10, TP53, ACAD11, RAB31, TMA7, EPPK1, SEPTIN10, CLCN7, H2AC20, DDI2, PTER, TXNL4A, SSB, LHPP, DBI, WDFY1, H1-3, MAGED2, DAD1, MAP1B, PARP16, TM9SF2, TIMM8B, MAP1LC3B2, COA5, HINT2, CISD1, ATP1B1, DNASE2, CENPQ, TMEM109, BANF1, SCRN2, F11R, PLA2G4A, XRN1, SRPRB, FNDC3A, TSR2, IFIT5, AGTRAP, ALDH1A2, METAP2, CDC123, RPN1, ZWILCH, ASS1, HSPA14, CRABP2, PITRM1, HELLS, FLNC, CTH, DPCD, HMGN1, H1-2, C17orf75, YOD1, EML2, MIEN1, ARL6, RNF10, ENSA, SORT1, ASMTL, CAPN5, LGALS3, SAMD11, STT3B, ARL3, CENPH, SMG7, CLGN, UCHL1, PCK2, EEF1A2, SFT2D2, ACADVL, RPL22L1, POMP, PFKP, TNRC6A, DOLPP1
Column: elife-37663-supp1.xlsx-Table_S4-Unnamed_4
Caption: WT muSOX expressing cells relative to the D219A mutant (Figure 1B, Table S1-2 in **Supplementary file 1**)  contains the following:

Paper: PMC6203436
